Gene lists read by software from the paper's tables and supplementary files (Rummagene). Names were converted to human gene symbols, whatever the organism studied; row order is not kept.

Genes (10): NUBPL, OXSM, NDUFA11, RPN1, NCKAP1, GYS1, SLC3A2, LRPPRC, SLC7A11, NDUFS1
Column: 12672_2025_2033_MOESM3_ESM.xlsx-Sheet1-Table_S2_325_lncRNAs_associated_with_10_disulfidptosis_genes_in_698_glioma_samples

Paper: PMC11889292
